Paper: PMC9021465
Gene lists read by software from the paper's tables and supplementary files (Rummagene). Names were converted to human gene symbols, whatever the organism studied; row order is not kept.

Column: sj-xlsx-3-bbi-10.1177_11779322221088725.xlsx-Sheet1-Supplemental_File_5
Caption: sj-xlsx-3-bbi-10.1177_11779322221088725 – Supplemental material for RNA Editing–Associated Post-Transcriptional Gene Regulation in Rheumatoid Arthritis  Click here for additional data file
Genes (9): ANXA4, APPL1, ATM, RBBP4, TIMP3, TM6SF1, TMEM51, ZEB1, ZNF146
